Source: Rummagene, which extracts columns of genes from supplementary tables. Genes are given as human symbols even where the study used another organism, and not in the table's order.

Genes (10): NPHS2, PODXL, CD2AP, WT1, PDPN, NPHS1, DAG1, ACTN4, SYNPO, COQ8B
Column: j-krcp-23-109.nxml-Table_1-Gene

Paper: PMC11181047
